Gene lists read by software from the paper's tables and supplementary files (Rummagene). Names were converted to human gene symbols, whatever the organism studied; row order is not kept.

Genes (7): KRT1 KRT9 KRT5 KRT4 KRT3 KRT10 KRT7
Column: vaccines-11-01558.nxml--N
Caption: **Table 2**  Knowledge of respondents regarding vaccinationsK1K2K3K4K5K6K7K8K9K10K11

Paper: PMC10610669
